Paper: PMC13654941 (part 2 of 3)
Gene lists read by software from the paper's tables and supplementary files (Rummagene). Names were converted to human gene symbols, whatever the organism studied; row order is not kept.

Column: 42003_2026_10540_MOESM3_ESM.xlsx-Supplementary_Data_4-Unnamed_4
Genes (2243): A1BG, AADACL4, AAK1, ABCA1, ABCA12, ABCA4, ABCB1, ABCC11, ABCG5, ABHD12B, ABHD5, ABL1, ABLIM3, ABRAXAS2, ACAP3, ACBD5, ACER1, ACOT11, ACOXL, ACSBG2, ACSL1, ACSL3, ACSM5, ACTL8, ACTN2, ACTR3C, ACVR1, ADA, ADAM22, ADAM28, ADAM29, ADAM30, ADAMTS12, ADAMTS17, ADAMTS9, ADAP2, ADCY3, ADCY5, ADCYAP1R1, ADGRA3, ADGRD1, ADGRF5, ADGRL1, ADGRL2, ADGRL3, ADHFE1, ADIG, ADK, ADORA2B, ADPRH, AEN, AFAP1L2, AFG2A, AFM, AGBL1, AGBL4, AGMO, AGR3, AGRN, AHDC1, AHI1, AHNAK, AIG1, AK5, AKAP19, AKAP6, ALDH1A3, ALDH1L1, ALG14, ALG1L2, ALKBH7, AMD1, AMOTL1, ANAPC10, ANAPC15, ANGPT1, ANGPT2, ANK2, ANK3, ANKFN1, ANKH, ANKIB1, ANKRD18B, ANKRD23, ANKRD27, ANKRD30B, ANKRD33B, ANKRD36, ANKRD36B, ANKRD44, ANKRD55, ANKRD65, ANKRD7, ANKS3, ANO10, ANO3, ANO5, ANO6, ANTXR2, ANXA7, AOAH, AOPEP, AP1S3, AP3B1, AP5Z1, APBA1, APBA2, APBB2, APC2, APLP2, APOBEC4, APOL1, APOL6, APP, APTX, AQP1, AQP8, ARB2A, ARFGAP3, ARFGEF1, ARFGEF3, ARG1, ARHGAP10, ARHGAP15, ARHGAP24, ARHGAP26, ARHGAP28, ARHGAP39, ARHGAP42, ARHGAP44, ARHGAP8, ARHGDIG, ARHGEF28, ARHGEF3, ARHGEF33, ARHGEF38, ARHGEF4, ARID1B, ARID3B, ARIH1, ARL14EPL, ARL15, ARL16, ARL5A, ARMH4, ARPC1A, ARPC5, ARSG, ASAH2, ASAP1, ASAP3, ASB18, ASH1L, ASIC2, ASPRV1, ASTN1, ASTN2, ASXL3, ATAD3A, ATAD3B, ATAD3C, ATE1, ATF7IP2, ATG13, ATG5, ATL2, ATOSA, ATP10B, ATP13A3, ATP1B1, ATP2B2, ATP2B4, ATP6V0A1, ATP6V0D1, ATP6V1E1, ATP6V1H, ATP8A2, ATXN1, AUTS2, AVPR1B, B3GALT1, B3GAT1, B3GAT2, BAAT, BABAM2, BACE2, BACH1, BACH2, BANK1, BARX2, BASP1, BAZ2B, BBS9, BCAR3, BCAS3, BCHE, BCL2, BCL6B, BCL7A, BCL7B, BCO1, BEAN1, BECN1, BEND6, BFSP1, BICC1, BID, BIN1, BIN2, BLOC1S2, BMERB1, BMP2K, BMPR1B, BNC2, BNIP3L, BPHL, BPTF, BRD9, BRINP2, BRMS1L, BRPF3, BTG4, BTLA, BTNL2, BUB1, BUB3, C10orf53, C10orf90, C12orf56, C12orf60, C12orf76, C16orf46, C17orf67, C1QTNF1, C1QTNF8, C20orf202, C2CD3, C2orf80, C2orf81, C3orf38, C3orf52, C4orf17, C4orf50, C5AR2, C5orf63, C6orf141, C7orf25, C8orf44-SGK3, C8orf74, C8orf76, CA10, CA4, CAB39L, CABLES1, CACHD1, CACNA1C, CACNA1E, CACNA1H, CACNB4, CACNG3, CADM2, CADPS, CALN1, CALY, CAMK2D, CAMTA1, CAP2, CAPN13, CAPN14, CAPN2, CAPN3, CAPRIN1, CARMIL1, CARS2, CASC3, CASP2, CASP5, CATSPERE, CATSPERG, CATSPERT, CAV2, CAVIN2, CBFA2T2, CBFA2T3, CBFB, CBLB, CBX3, CCDC102B, CCDC141, CCDC142, CCDC146, CCDC159, CCDC169, CCDC171, CCDC172, CCDC178, CCDC192, CCDC3, CCDC33, CCDC57, CCDC59, CCDC62, CCDC85C, CCDC88C, CCER1, CCL1, CCL18, CCNB2, CCNG2, CCR3, CCR6, CCT8L2, CD180, CD2, CD200R1, CD226, CD247, CD276, CD300LG, CD36, CD38, CD5L, CD80, CD81, CD84, CD8B2, CDA, CDC40, CDC50A, CDC73, CDCP2, CDH10, CDH12, CDH13, CDH16, CDH18, CDH22, CDH23, CDH26, CDH4, CDH7, CDH8, CDH9, CDK11A, CDK6, CDK8, CDKL3, CDKL4, CDPF1, CDR2, CDYL, CDYL2, CEACAM1, CEACAM18, CEACAM19, CEACAM7, CECR2, CELF2, CELF6, CELSR1, CEMIP, CENPF, CENPU, CEP112, CEP162, CEP20, CEP290, CEP55, CEP63, CEP95, CERK, CERS3, CERS6, CFAP126, CFAP20DC, CFAP221, CFAP263, CFAP298, CFAP299, CFAP44, CFAP70, CFAP73, CFH, CFI, CGGBP1, CHCHD6, CHCT1, CHD9, CHL1, CHODL, CHRM3, CHRNA4, CHRNB3, CHST11, CIB4, CIC, CIT, CKS1B, CLASP1, CLCN6, CLCNKB, CLDN11, CLDN16, CLDN17, CLDN4, CLEC1A, CLEC4F, CLEC6A, CLEC7A, CLIC5, CLK3, CLMN, CLN5, CLPB, CLSTN1, CLSTN2, CLUL1, CMTM2, CMTM3, CMTM4, CNFN, CNN1, CNOT9, CNR2, CNTLN, CNTN1, CNTN2, CNTN5, CNTN6, CNTNAP2, CNTNAP3, CNTNAP4, CNTNAP5, COBL, COBLL1, COL11A1, COL12A1, COL23A1, COL25A1, COL26A1, COL28A1, COL4A1, COL4A3, COL5A1, COL5A2, COL6A3, COL6A5, COL6A6, COLEC10, COMMD2, COPG1, CORO1C, CORO2B, CORO7, COX6C, COX7A2, COX7B2, CPA6, CPAMD8, CPE, CPNE1, CPNE2, CPNE4, CPNE8, CPT1A, CPXM2, CRACR2A, CREB5, CREBBP, CROT, CRTAC1, CRTC1, CRYBG1, CRYL1, CRYZL2P-SEC16B, CSMD1, CSMD2, CSNK1G1, CSPP1, CSTF3, CTDSPL, CTDSPL2, CTIF, CTNNA2, CTNNA3, CTNND2, CTTNBP2, CTTNBP2NL, CTXN2, CUBN, CUL4A, CYB5R4, CYFIP2, CYP19A1, CYP1A2, CYP27A1, CYP2E1, CYP39A1, CYP3A43, CYP3A5, CYP3A7, CYP3A7-CYP3A51P, CYP4F12, CYP4V2, CYTH2, CYTH3, CYTIP, DAAM2, DAB1, DAB2IP, DACH1, DAPK1, DAZAP1, DBF4, DBT, DBX2, DCC, DCLK2, DCP1B, DCTN1, DCTN4, DDB1, DDC, DDHD1, DDR2, DDT, DDX54, DDX60, DEDD2, DEFB127, DEFB131B, DEFB132, DENND1A, DENND2A, DET1, DGAT2, DGKB, DGKG, DGKI, DHRS4, DHX16, DHX30, DHX58, DHX9, DIP2C, DIPK2A, DISC1, DKK2, DKK4, DLC1, DLEU7, DLG2, DLGAP1, DLGAP4, DMBT1, DMRT1, DNAH11, DNAH14, DNAH17, DNAH5, DNAH6, DNAH9, DNAI3, DNAI4, DNAJC22, DNAJC9, DNER, DNM1, DNM1L, DOC2B, DOCK10, DOCK2, DOCK3, DOCK5, DOK1, DOK5, DORIP1, DOT1L, DPH6, DPP4, DPP6, DPYD, DPYSL3, DPYSL5, DQX1, DRC10, DRGX, DSC1, DSC2, DSCAM, DSCAML1, DSG1, DSG2, DST, DTNA, DUOX2, DUOXA1, DUSP29, DUSP3, DUSP4, DVL1, DYM, DYNC2H1, DYNC2I2, DYNLT5, DYSF, EARS2, ECD, EDAR, EDARADD, EDRF1, EEF2K, EEFSEC, EEIG1, EEIG2, EFCAB11, EFCAB13, EFEMP1, EGLN1, EGR4, EHMT1, EIF3D, EIF3E, EIF3K, EIPR1, ELAPOR1, ELAPOR2, ELFN1, ELMO1, ELSPBP1, EMC3, EMCN, ENAM, ENPP1, ENPP3, ENPP6, ENTHD1, ENTREP2, EPB41, EPB41L1, EPB41L3, EPB41L4A, EPDR1, EPHA6, EPHB2, EPHB6, EPPIN, EPS15, EPS8, EPYC, ERBB4, ERC1, ERC2, EREG, ERG, ERO1B, ERP29, ESR1, ESRP1, ETV1, ETV6, EVC2, EVI2A, EVI5, EVX1, EXD1, EXOC3L2, EXOC4, EXOC5, EXOC7, EXOSC10, EXTL3, EYA1, EYA2, EYA3, EYA4, EYS, F13A1, FABP12, FAM110B, FAM114A2, FAM117A, FAM135A, FAM13A, FAM149B1, FAM174B, FAM184B, FAM76A, FARP1, FAT3, FBLN2, FBN2, FBXL14, FBXL2, FBXL20, FBXO10, FBXO22, FBXO25, FBXO4, FBXW5, FCGBP, FCRL5, FDXR, FER1L6, FERD3L, FGD4, FGF1, FGF12, FGF14, FGF2, FGF5, FGFR2, FGL1, FHAD1, FHIP2A, FHIT, FHOD3, FIRRM, FKBP5, FLAD1, FLNC, FLOT1, FLT1, FLT3, FLT3LG, FMC1-LUC7L2, FMN1, FMN2, FMNL2, FNBP1, FOLR3, FOSL1, FOXK1, FOXL2, FOXL2NB, FOXN3, FOXP2, FPGT-TNNI3K, FRAS1, FREM2, FREM3, FRMD4A, FRMD4B, FRMD5, FRMPD2, FRRS1, FSIP1, FSTL4, FTO, FXYD4, FYB1, FYN, FZD3, GAB2, GABBR1, GABBR2, GABRA2, GABRB2, GABRG3, GADL1, GALC, GALM, GALNT1, GALNT14, GALNT5, GALNT9, GALNTL6, GAREM1, GAS7, GATA4, GATA6, GATAD1, GBA3, GCLC, GCNT2, GCNT4, GDAP2, GET1-SH3BGR, GFI1B, GFOD1, GFRAL, GGPS1, GGT1, GIN1, GJB2, GLB1, GLI2, GLIS1, GLIS2, GLIS3, GLRA3, GLRB, GLYATL2, GMFG, GMPS, GNA14, GNAL, GNG7, GNGT1, GNLY, GOLGA2, GOLGA6L2, GOLGA6L7, GOLGA7B, GOLGA8A, GOLGA8M, GOLM1, GOPC, GOT2, GP5, GP6, GPAM, GPATCH2, GPC5, GPC6, GPD1L, GPHN, GPHRB, GPR137B, GPR158, GPR55, GPRC5C, GRAMD1B, GRB2, GREB1, GREB1L, GREP1, GRID1, GRID2, GRIK1, GRIK2, GRIK3, GRIK4, GRIN2A, GRIN2B, GRIP1, GRK3, GRK5, GRM1, GRM4, GRM5, GRM7, GRM8, GRSF1, GRWD1, GSE1, GSK3A, GSR, GSTCD, GTF2B, GTF2F1, GTF2IRD1, GTPBP2, GTSE1, GYS2, GZMA, GZMB, GZMM, H1-8, H2BC18, H2BC8, HAP1, HAUS3, HAVCR2, HCN4, HDAC1, HDAC9, HDHD2, HEATR3, HEATR6, HEBP2, HECTD2, HECTD4, HECW1, HECW2, HELQ, HEPN1, HERC2, HGS, HHIPL2, HHLA2, HIBCH, HIP1, HIP1R, HLA-DMB, HLA-DPA1, HLA-DPB1, HLCS, HMCES, HMCN1, HMCN2, HMGB1, HNMT, HNRNPA1L2, HNRNPA2B1, HNRNPCL1, HNRNPCL2, HPS4, HPSE, HPSE2, HS1BP3, HS3ST4, HS6ST3, HSD11B2, HSDL2, HSP90AA1, HSPB9, HTR7, HTT, IDH1, IFI16, IFNA10, IFNA17, IFNA7, IFNL1, IFT122, IFT25, IFT56, IFT57, IGF1R, IGF2BP2, IGFBP5, IGFBP7, IGFBPL1, IGFL2, IGFL4, IGSF11, IGSF5, IKZF1, IKZF3, IL18BP, IL1R2, IL20RA, IL33, IL7, IMMP2L, INO80B, INPP4B, INPP5A, INPP5F, INPPL1, INSL6, INTS12, INTS6, INTS7, IQCF3, IQCJ-SCHIP1, IQCK, IQCM, IRGM, IRS1, ISM1, ITFG1, ITGA11, ITGA2, ITGA8, ITGA9, ITGB1, ITGB5, ITIH5, ITLN1, ITPK1, ITPRIPL2, JAK1, JAKMIP2, JAKMIP3, JARID2, JAZF1, JRK, KALRN, KANK1, KANSL1, KAT2A, KAT6B, KATNIP, KAZN, KBTBD12, KCNAB1, KCND2, KCND3, KCNG1, KCNH5, KCNH7, KCNIP4, KCNJ16, KCNJ6, KCNK13, KCNK18, KCNK2, KCNMA1, KCNN2, KCNQ1, KCNQ3, KCNQ5, KCNS3, KCNT1, KCTD16, KCTD3, KDM2B, KDM4C, KHDRBS2, KHNYN, KIAA0319L, KIAA0825, KIAA1217, KIAA1958, KIF13A, KIF23, KIF26A, KIF26B, KIF5C, KIR2DL1, KIRREL1, KIRREL3, KITLG, KLC4, KLF12, KLHDC4, KLHL1, KLHL14, KLHL24, KLHL29, KLHL31, KLHL32, KLHL7, KLRD1, KMO, KMT2A, KPNA7, KRABD5, KRT5, KRT78, KRT84, KRTAP10-5, KRTAP10-6, KRTAP10-7, KRTAP2-3, KRTAP4-12, KRTAP4-2, KRTAP4-3, KRTAP4-7, KRTAP4-8, KRTAP5-8, KTN1, KYAT1, L3MBTL2, L3MBTL4, LAMA1, LAMA2, LAMB4, LAMC1, LAMC2, LAMP3, LAMTOR1, LAPTM4B, LARGE1, LARP4, LCE3A, LCLAT1, LCOR, LCORL, LDAH, LDB2, LDLRAD3, LDLRAP1, LEPROTL1, LGALS8, LGI1, LGR5, LGSN, LHFPL3, LHFPL6, LIMCH1, LINC02210-CRHR1, LINGO1, LINGO2, LIPC, LIPG, LIPH, LMNA, LMTK3, LNPEP, LOC105378947, LOC107986837, LOC112268044, LOC124900165, LOC124900276, LOC124901689, LOC124901872, LOC124902392, LOC124902894, LOC124902897, LOC124903233, LOC124906005, LONRF1, LONRF2, LPAR3, LPCAT2, LRBA, LRFN1, LRFN2, LRGUK, LRIG2, LRIG3, LRMDA, LRP1B, LRP2, LRRC18, LRRC20, LRRC36, LRRC39, LRRC49, LRRC4C, LRRC51, LRRC61, LRRC63, LRRC69, LRRC7, LRRC8A, LRRCC1, LRRTM4, LSAMP, LSG1, LTBP1, LUM, LUZP2, LY86, LY96, LYN, LYPD8, LYZL1, M1AP, MACC1, MACROD2, MACROH2A1, MACROH2A2, MAD1L1, MADCAM1, MAEA, MAGI1, MAGI2, MALL, MALRD1, MAN1C1, MANBA, MAP2, MAP3K5, MAP4K1, MAP4K3, MAP4K5, MAP7, MAPK10, MAPKAPK5, MAPRE2, MAPT, MARCHF1, MARCHF10, MARCHF3, MARCHF8, MARK4, MAST4, MB21D2, MBOAT2, MCC, MCF2L2, MCMDC2, MCTP1, MCTP2, MDC1, MDGA2, MDH1B, MECOM, MED1, MED28, MED29, MEGF11, MEGF6, MEGF8, MEGF9, MEIG1, MEMO1, MESD, METTL22, METTL24, METTL25, METTL2A, MFAP5, MFSD6L, MGAT3, MGAT4C, MGAT5, MGLL, MIB1, MICAL2, MICALL2, MKKS, MKX, MLLT1, MLLT3, MLPH, MLYCD, MME, MMP26, MMRN1, MNAT1, MOG, MOK, MORC3, MPDZ, MPHOSPH6, MPP3, MPPE1, MRGPRX3, MROH1, MRPL16, MRPL47, MRPS18A, MRPS22, MRPS6, MRPS9, MRTFB, MS4A12, MSANTD3, MSANTD3-TMEFF1, MSANTD5, MSH3, MSI2, MSR1, MSRB3, MTA1, MTG2, MTHFD1, MTHFD1L, MTHFD2L, MTMR6, MTMR7, MTREX, MTUS1, MTUS2, MUC5B, MUCL1, MUTYH, MXRA8, MYBL1, MYH11, MYH14, MYL12B, MYLK, MYO10, MYO16, MYO18B, MYO1E, MYO1F, MYO3A, MYO3B, MYO5C, MYO7A, MYO9B, MYOCD, MYOF, MYOM1, MYOM2, MYOZ2, MYOZ3, MYPN, MYRIP, NAAA, NAALADL2, NAIF1, NALF1, NAPEPLD, NARS2, NASP, NAT1, NAT10, NAV2, NAV3, NBAS, NBPF15, NBPF19, NBPF20, NBR1, NCALD, NCAM2, NCCRP1, NCDN, NCK1, NCK2, NCOA3, NCOR2, NCR1, NDST1, NDST3, NDST4, NEB, NEBL, NECAB2, NECTIN3, NEDD4, NEDD4L, NEGR1, NEIL2, NELL1, NETO1, NFASC, NFATC1, NFIA, NFIB, NGDN, NGLY1, NHSL1, NKAIN2, NKD1, NKD2, NLGN1, NLRP1, NMS, NNT, NOC2L, NOL10, NOL9, NOTCH2, NOTCH3, NOX4, NPAS3, NPFFR2, NPL, NPNT, NR1H4, NR6A1, NRCAM, NREP, NRG1, NRG3, NRXN1, NRXN3, NSUN4, NTM, NTNG1, NTRK1, NTRK2, NTRK3, NTSR1, NUAK1, NUAK2, NUDT13, NUMA1, NUP214, NWD1, NXN, NXPH1, OAS1, OAS3, OCA2, OGDH, ONECUT2, OPCML, OPRM1, OR10AG1, OR10C1, OR10G4, OR10G8, OR11A1, OR14A2, OR1C1, OR1D2, OR1J2, OR1L6, OR2AK2, OR2B11, OR2L13, OR2L3, OR2L8, OR2T12, OR4A16, OR4C11, OR4D10, OR51D1, OR52H1, OR5AS1, OR5F1, OR5I1, OR5W2, OR6C74, OR6J1, OR6V1, OR8H2, OR8H3, OR9A2, OR9K2, OSBPL10, OSTM1, OTOA, OTOGL, OTUD7A, OVCH1, OXSR1, P4HA1, P4HA3, PACRG, PACS2, PACSIN1, PADI2, PALLD, PALS2, PAM, PAQR5, PARD3B, PARN, PARP14, PARP4, PARVA, PARVB, PATJ, PATL1, PAX2, PAX5, PAX7, PBX1, PBX3, PBX4, PCDH15, PCGF1, PCLAF, PCLO, PCNX2, PCSK5, PDCD6, PDE10A, PDE11A, PDE1A, PDE1C, PDE3A, PDE4D, PDE7A, PDE7B, PDGFD, PDGFRA, PDIA6, PDK1, PDLIM3, PDZRN3, PDZRN4, PEAR1, PELI2, PEX7, PFKP, PGBD2, PGLYRP4, PGM5, PHACTR1, PHACTR3, PHACTR4, PHF14, PHF20, PHKB, PHLDB2, PHLPP1, PIAS2, PID1, PIEZO2, PIGL, PIK3AP1, PIK3C2G, PIK3R6, PIP, PIP4K2A, PIP4P2, PKD1L1, PKD1L2, PKD2, PKDREJ, PKHD1, PKIG, PKN2, PKNOX2, PLA2G4C, PLAAT5, PLBD2, PLCB4, PLCH1, PLD5, PLEC, PLEKHG1, PLEKHG4B, PLEKHG5, PLEKHJ1, PLET1, PLIN5, PLPP1, PLXDC2, PLXNA4, PMEPA1, PNLIPRP3, PNOC, PNPLA1, PNPLA3, PODN, POLA2, POLB, POLD3, POLG2, POLN, POLR1A, POLR1C, POLR3E, POP1, POR, POTEA, POU2F3, PPARA, PPARD, PPEF2, PPFIA1, PPFIBP2, PPM1D, PPM1H, PPME1, PPP1R12A, PPP1R18, PPP1R1C, PPP1R42, PPP1R8, PPP2R2B, PPP2R5C, PPP2R5D, PPP2R5E, PPP3CA, PRAG1, PRAMEF1, PRAMEF12, PRAMEF19, PRAMEF20, PRAMEF6, PRDM10, PRDM16, PRELID2, PRH1, PRIMPOL, PRKAG2, PRKAR1B, PRKAR2A, PRKCB, PRKCG, PRKCH, PRKD1, PRKG1, PRKG2, PRKN, PRLH, PRLR, PRMT3, PRMT8, PRPF8, PRR5, PRR5-ARHGAP8, PRR5L, PRRC1, PRRC2B, PRRX2, PRSS23, PRSS37, PRTFDC1, PRUNE2, PSD3, PSG3, PSG8, PSMA8, PSMC1, PSMD4, PSME3IP1, PSMG4, PSTPIP2, PTCHD4, PTGES, PTGFR, PTGFRN, PTPN11, PTPN13, PTPN14, PTPRD, PTPRG, PTPRK, PTPRM, PTPRN2, PTPRR, PTPRT, PUM3, PUS7L, PXDNL, PYGO2, RAB11FIP2, RAB17, RAB27A, RAB28, RAB3D, RAB5C, RABGAP1, RAD51B, RAD9B, RAE1, RALGAPA2, RALYL, RAMP3, RANBP17, RAP1GAP2, RAP1GDS1, RAPGEF4, RAPGEFL1, RASAL1, RASGEF1B, RASGRP1, RASSF2, RASSF6, RB1, RBBP4, RBCK1, RBFOX1, RBFOX2, RBFOX3, RBM19, RBM39, RBM48, RBMS3, RBPMS2, RBSN, RC3H2, RCN3, RCOR1, RDH12, REC114, REDIC1, REEP1, RELL1, RELN, RFC3, RFPL3, RFX3, RFX6, RFX8, RGL1, RGL3, RGS10, RGS20, RGS3, RGS6, RGS7, RGS8, RGS9, RGSL1, RHOBTB3, RILP, RIMKLA, RIMKLB, RIN2, RIPK1, RLIG1, RNASET2, RNF11, RNF111, RNF121, RNF150, RNF213, RNF216, RNF220, RNF25, RNFT2, RNGTT, ROBO1, ROBO2, ROBO4, ROR1, ROR2, RORA, RP1, RPF2, RPGRIP1L, RPH3A, RPL39L, RPLP1, RPS6KA2, RPS6KC1, RSKR, RSPH3, RSPH9, RSPO4, RSU1, RTKN, RTN4IP1, RTTN, RUBCN, RUFY3, RUFY4, RUNDC3B, RUNX3, RUVBL1, RXFP1, RXFP3, RYR1, RYR2, RYR3, S100A6, S1PR3, SAC3D1, SACK1A, SACS, SAFB2, SAMD12, SAMD13, SAMD3, SAMD4B, SAMD5, SASS6, SBF2, SBNO2, SBSPON, SCD5, SCFD2, SCML4, SCN3A, SCN8A, SCNN1D, SCNN1G, SCOC, SCP2, SCRN1, SDF4, SDHA, SDHC, SDK1, SDS, SEC22A, SEC24D, SEC61B, SEMA3A, SEMA4F, SEMA5A, SEMA5B, SEMA6A, SEPTIN8, SEPTIN9, SERINC3, SERPINB10, SERPINB11, SERPINB12, SERPINB2, SERPINB7, SERPINE2, SESN1, SETBP1, SF3B4, SFMBT2, SFPQ, SFSWAP, SGCD, SGCZ, SGMS2, SGSM1, SH2D3A, SH3D19, SH3RF2, SH3TC2, SHANK2, SHB, SHCBP1L, SHISA6, SHISA9, SHPRH, SIAE, SIAH2, SIAH3, SIPA1L2, SIRPA, SKIC3, SLC12A5, SLC12A6, SLC13A3, SLC14A2, SLC15A2, SLC15A5, SLC16A13, SLC16A7, SLC17A5, SLC18B1, SLC20A2, SLC22A14, SLC22A16, SLC22A2, SLC22A23, SLC24A2, SLC24A3, SLC24A4, SLC25A16, SLC25A21, SLC25A23, SLC25A25, SLC25A40, SLC25A48, SLC26A11, SLC26A7, SLC27A6, SLC2A10, SLC2A2, SLC30A9, SLC35A3, SLC35A5, SLC35B4, SLC35F4, SLC35G1, SLC39A11, SLC44A1, SLC44A5, SLC45A2, SLC4A10, SLC4A4, SLC4A5, SLC5A4, SLC71A1, SLC7A2, SLC8A1, SLC8B1, SLC9A1, SLC9A9, SLC9D1, SLCO1C1, SLCO2B1, SLCO3A1, SLCO6A1, SLIT3, SLX4, SLX4IP, SMAD5, SMARCA4, SMARCB1, SMCO2, SMCP, SMIM28, SMIM3, SMPD3, SMUG1, SMURF2, SMYD3, SNTA1, SNTB1, SNTG1, SNTG2, SNX31, SNX9, SOAT2, SOCS7, SORCS1, SORCS2, SORD, SOS1, SP110, SPAG16, SPAG6, SPATA13, SPATA16, SPATA6L, SPCS3, SPDYE10, SPECC1L, SPG11, SPINK5, SPMAP2L, SPMIP1, SPNS3, SPO11, SPOCK3, SPON1, SPRR1B, SPTB, SPTLC1, SPTLC3, SQOR, SRD5A2, SRFBP1, SRRM3, SRSF1, SS18, SS18L1, SSBP3, SSUH2, ST18, ST6GALNAC3, ST7, ST8SIA1, ST8SIA6, STAB2, STAC, STAMBP, STAMBPL1, STAP1, STARD13, STARD3, STIM1, STK10, STK32A, STK32B, STKLD1, STON2, STOX2, STPG2, STPG4, STRBP, STRN, STX12, STX3, STX8, STYK1, SUCLG1, SUCLG2, SUGCT, SUGT1, SULT2B1, SUMF1, SUN3, SUZ12, SV2B, SVEP1, SVOPL, SWAP70, SYCE1, SYCP2, SYN2, SYNC, SYNGR1, SYNPO, SYNPO2, SYNPO2L, SYT1, SYT16, SYT7, TACR1, TACR3, TAF11L11, TAF11L3, TAFA2, TAFA4, TAFA5, TAGAP, TANC2, TASP1, TBC1D22A, TBC1D30, TBC1D32, TBC1D5, TBC1D8, TBL3, TBX20, TCERG1L, TCF25, TCF4, TCHP, TEAD4, TECRL, TEKT1, TEKT5, TENM2, TENM3, TENT2, TENT4B, TENT5B, TESPA1, TEX15, TEX51, TFCP2L1, TFDP2, TG, TGM3, THSD4, THSD7A, THSD7B, THUMPD2, TIAM1, TIAM2, TJAP1, TJP1, TK2, TLK1, TLL1, TLN2, TLR1, TLR5, TLX2, TM4SF4, TMC2, TMC3, TMC5, TMED3, TMEM116, TMEM117, TMEM128, TMEM131L, TMEM132C, TMEM132D, TMEM14C, TMEM154, TMEM156, TMEM170B, TMEM178B, TMEM192, TMEM196, TMEM200A, TMEM232, TMEM260, TMEM38B, TMEM40, TMEM71, TMEM74, TMEM94, TMPRSS9, TMTC2, TMTC3, TMX3, TMX4, TNFAIP8, TNIK, TNIP3, TNR, TNRC6C, TNS1, TOGARAM1, TOP1MT, TOX2, TP53, TP53BP2, TPCN1, TPD52, TPD52L1, TPH2, TPK1, TPRG1, TRABD2A, TRAF2, TRAFD1, TRAPPC12, TRAPPC9, TREML4, TRERF1, TRHDE, TRIM10, TRIM44, TRIM5, TRIM55, TRIM60, TRIM62, TRIM67, TRIM68, TRIM69, TRIP13, TRIP4, TRPC4, TRPC6, TRPM3, TRPS1, TRPV5, TRPV6, TSHZ1, TSHZ3, TSKS, TSLIG1, TSLIG3C, TSPAN18, TSPAN33, TSPAN8, TSPAN9, TSPEAR, TTC1, TTC29, TTC31, TTC38, TTC39A, TTC39C, TTC6, TTC7B, TTLL11, TUBA3C, TUBB8, TULP3, TUSC3, TUT4, TVP23A, TWIST1, TXN2, TXNDC12, UACA, UBE2J2, UBE3D, UBE4B, UBIAD1, UBL7, UBN2, UGT1A10, UGT2B10, UGT2B4, UGT8, ULBP1, ULK2, ULK4, UMAD1, UMODL1, UNC13C, UNC13D, UNC5A, UNC5B, UNC5D, UNC79, UNC80, UPF2, UPP2, URI1, USH2A, USP12, USP20, USP32, USP37, USP43, USP54, UTRN, UTS2B, UVRAG, UXS1, VAT1L, VAV1, VAV2, VAV3, VDAC3, VEGFC, VENTX, VLDLR, VNN2, VOPP1, VPS13D, VPS18, VPS35L, VPS37B, VPS41, VPS8, VSNL1, VTCN1, VWA8, VWC2, VWDE, VXN, WASF1, WASHC5, WBP2, WDR11, WDR49, WDR7, WDR72, WEE2, WFDC2, WHRN, WNK4, WSCD1, WWOX, WWTR1, XIRP2, XKR6, XNDC1N, XPR1, XRCC4, XXYLT1, XYLB, XYLT1, ZBED8L, ZBTB20, ZBTB46, ZBTB7C, ZBTB8A, ZC3H11D, ZC3HAV1, ZCCHC14, ZDHHC13, ZEB1, ZFAND4, ZFHX3, ZFHX4, ZFPM2, ZFYVE16, ZFYVE26, ZFYVE27, ZFYVE9, ZMYM1, ZMYM2, ZMYM4, ZMYM6, ZNF100, ZNF134, ZNF165, ZNF211, ZNF248, ZNF254, ZNF277, ZNF287, ZNF300, ZNF33A, ZNF33B, ZNF345, ZNF354B, ZNF37A, ZNF385D, ZNF407, ZNF426, ZNF443, ZNF444, ZNF492, ZNF510, ZNF534, ZNF536, ZNF544, ZNF546, ZNF547, ZNF568, ZNF577, ZNF578, ZNF600, ZNF609, ZNF613, ZNF616, ZNF618, ZNF624, ZNF626, ZNF653, ZNF704, ZNF716, ZNF723, ZNF727, ZNF735, ZNF763, ZNF787, ZNF799, ZNF804B, ZNF839, ZNF844, ZNRF2, ZSCAN16, ZSCAN25, ZSCAN26, ZSCAN5B
